Source: Rummagene, which extracts columns of genes from supplementary tables. Genes are given as human symbols even where the study used another organism, and not in the table's order.

Genes (42): KRT6A H2BC15 HNRNPK KRT1 HNRNPAB KRT10 H1-0 NUCLEOLIN VIM H1-2 HP1BP3 YBX1 RBM14 KRT14 HNRNPU SSBP1 LMNA KRT9 RNH1 RPS8 SFPQ NONO RBMX HNRNPM ATP5F1A RECQL DDX21 RPL11 RPA1 SLC25A5 ACTB HNRNPD HNRNPA2B1 PARP1 HNRNPA1 HNRNPA3 H4C1 GAPDH PKM TUBA1B RPL23A TUBB
Column: mmc7.xlsx-Sheet1-Supplemental_Table_6_List_of_proteins_pulled_down_by_circSMAD3_and_identified_by_Mass_spectrum_in_cardiomyocyte_which_unused_value_5

Genes (77): HNRNPU RPS3A NONO SYNCRIP SERPINH1 RACK1 RPS3 RECQL FBL RPS4X HNRNPD TUBA1B HNRNPAB SND1 KRT5 HNRNPK RPL7A LMNA HNRNPC KRT14 ALB LRRC59 HNRNPA3 H3C15 XRCC6 IFI16 COPA SFPQ RPS9 HNRNPA0 KRT2 SLC25A5 DDX5 PARP1 RPL4 RPL18 RAB1B YBX1 CKAP4 RPS2 KRT10 TUBB PKM DDX21 KRT1 RPS7 HNRNPA2B1 DDX3X RPL7 LTF MAP4 H4C1 PIP KRT6A ANXA2 GAPDH HNRNPA1 RAN ACTB EIF4A1 LYZ HSPA5 RPL8 ATP5F1A RPS16 KRT9 HDLBP HSP90AB1 UBC NUCLEOLIN HNRNPM HNRNPR VIM KRT4 HNRNPL PCBP1 RBMX
Column: mmc8.xlsx-Sheet1-Supplemental_Table_7_List_of_proteins_pulled_down_by_circSMAD3_and_identified_by_Mass_spectrum_in_cardiac_fibroblasts_which_unused_value_5

Paper: PMC11237917
